Paper: PMC5834629
Gene lists read by software from the paper's tables and supplementary files (Rummagene). Names were converted to human gene symbols, whatever the organism studied; row order is not kept.

Column: 41467_2018_3371_MOESM10_ESM.xlsx-Sheet1-Supplementary_Table_8_Identification_of_5_genes_overlapped_with_drug_targets
Caption: our study (MS4A2, FADS1, FADS2, LIPA, SULT1A1) overlapped with the drug targets (Supplementary Data **8**)  Supplementary Data 8
Genes (5): SULT1A1 LIPA FADS1 MS4A2 FADS2

Column: 41467_2018_3371_MOESM6_ESM.xlsx-Sheet1-Unnamed_2
Caption: HEIDI method to perform pleiotropic associations of both the transcriptome and the methylome with 1**4**  Supplementary Data 4
Genes (540): RPS10 TSPAN3 PKD1 MS4A2 DOCK5 MAN2C1 PLEC MAP6D1 TSEN15 PHF1 TYK2 ARFGEF2 FNTB MGAT3 MS4A6A MPHOSPH9 LIMD2 SUPT3H DOCK7 H1-0 FADS2 CDK12 SKAP1 STAT2 PTCH1 KCNJ15 FBXL20 RPN2 ATP6V1E2 GPSM1 SNX17 TTC32 FNBP4 PLCD1 PHLDB3 SPI1 HSD17B13 ABCB9 PDS5B CAMLG GSTM4 MIMS2 RNASET2 ZNF76 HP POC5 NRBP1 MAP2K5 PSRC1 CPT1A DCAF7 FIG4 SPCS1 SBK1 RRAS2 ATG16L1 RETREG2 SLC44A2 OCIAD2 SETD9 C12orf43 MMP9 C1QTNF4 JMJD4 NR1H3 DARS1 SNX11 APEH BICD2 CUTA DIABLO RHOT1 CIAO3 DHFR STAT3 ITPR3 NT5DC2 MKRN2 ADCY7 UBE2Z ASPRV1 CMPK1 CEP192 RRP15 LPAR2 DHRS1 UQCC1 CCDC92 TSFM DPF2 BRD3 ORMDL3 CKB KRTCAP3 PIGF TMEM91 ARID1A SLC7A6 SNX19 SERPINE2 ISCA2 BBS7 PSMB3 MED8 EEF1AKMT3 MUTYH KBTBD2 ZDHHC18 ZYX TBKBP1 ITIH4 NOSIP TMEM258 JAK2 DDX56 IFT38 DEF6 MMAB NFATC3 MAX TP53I3 SFXN4 LAP3 HEXIM2 CTSB UTP6 EPHB1 BRICD5 ZNF585A RAB3GAP1 NECTIN2 RPS26 GNAI3 PCCB SLC38A1 IL18R1 PAFAH1B3 BAK1 PLEKHA1 UBASH3A NCOR2 SURF6 CALHM6 SUMF2 PPP3R1 MICAL1 METRN SMPD2 RHCE ENPP2 MRPL23 PIP4K2B MACF1 DPEP3 KCTD10 ZDHHC1 ADAM28 NCOA7 MRPL43 PIGV BAG5 LIPC TRMO CDC16 GSTM1 SOCS2 CRIPT TMEM69 MEF2C SNRPC TMEM60 PADI2 TRIP11 CNPPD1 BANF1 NUCB2 INPP5E E2F4 DHX38 MIER1 CFDP1 KTN1 TNFSF10 WAC AP3D1 ADCY3 ELAPOR1 GPR19 PSMD2 PLTP GIT1 COPA LCAT IRF1 EIF4E2 PRMT5 CD79B SOCS5 MSH3 MSL2 MMEL1 B3GNT8 MANBAL RERE RABGGTA SGF29 SPDYC CD164 SBNO1 SF3A3 TACC3 N4BP2L2 NOD2 NLRC5 DAB2 CEP250 IMMP2L FBN2 SLC22A5 ENTR1 MRPS21 EPHA1 SREBF1 OASL PGAP3 TRIM8 FAAP20 DDX42 CSE1L IKZF3 REL WDR73 CCNL1 PPP1R1B UBE2L3 NR2F6 PRKCZ CTDSPL RIOK3 GLB1L CAPN1 SP4 ZDHHC5 SAMD3 ZNF318 ROGDI GLS CSGALNACT1 RBM23 MRPL33 CARD9 LIME1 WDR6 CDC42SE2 GPX4 AKAP9 NUTF2 PGP ITPR2 LPL C17orf67 DSE SLF2 RMC1 CARD19 CARM1 MAPKAPK3 BAG4 TNFRSF14 CTNNB1 ARRDC5 ACP2 TPM2 ENTPD4 GMDS CD68 MLST8 KLHL5 RPL10A GNA12 TKT COP1 ATRAID PHOSPHO1 GATAD2A DUS2 GRK5 PTPN12 EIF6 CTSW IL6R EBPL ANAPC13 WARS2 RPL17 L3MBTL3 FADS1 EXOSC9 PIP4K2A ATP13A1 RAF1 COPB1 TAGLN NOL8 AFF3 LACTB HAGHL SPRYD4 MLH3 METTL13 BRD7 TPCN2 PCSK7 RPL13 NUCLEOLIN NPC2 BORCS7 LILRA3 NMT1 SAG EP300 UQCC2 FAM8A1 SDCCAG8 SLC5A6 GRINA AKR1C2 MAD1L1 HNRNPK SEC16A PNPO UGDH NPIPB15 GCC2 IL18RAP DYM ANKRD55 UPF3A MAP3K11 TMED4 CYBRD1 RPIA KCTD9 HABP4 SLC35D4 CCDC66 SURF1 ABHD15 PIK3R1 TUFM CCS CHMP4B ANKRD9 MS4A4A NMB CCR6 GMPPB ATP23 TOP6BL CWF19L1 DPEP2 SUOX SPNS1 RBM39 TNPO3 TMED5 IRF5 DAGLB TSPAN31 NCOA6 USP4 RAB24 GNL3 TRANK1 SCAND1 COQ8A RYBP CPNE1 NCSTN BIN1 PIGC JAZF1 GGT7 EIF2B2 EIF5 POLR2A IL6ST RSRC1 THBS3 STAB1 HINFP TIMM29 PARP10 HRK SLC16A6 TFG YEATS2 LILRA5 SIDT2 GRAP NOP58 PPP1R16A RIPOR1 DNAJC27 FEZ2 CBX6 FPR3 ARL6IP4 ILRUN CTPS1 PLCL1 KLC1 MAP1LC3A TMCC1 GSDMB MED22 POMC EPHX2 PPM1M PML NBPF1 PARK7 PTPN22 MAU2 ARL3 CYP27A1 ACOT4 TUT7 ACTR5 ADAM15 PIEZO1 HSD17B11 GPBAR1 FGD3 UBE3B DNLZ BCKDHA STOML1 RHD CXCR1 SLC26A8 C2CD2L AAR2 LNPEP TIMM10 CISD1 CCDC24 SLC22A4 POLA2 RBM45 RPS6KA2 CEP63 ANTKMT COLGALT2 GLYCTK NRBF2 KLHL8 GTF3A DPYD CLIC4 RPS20 IREB2 INKA1 TNFSF13 TTLL4 SYTL2 SLC75A1 POLG EDEM2 PABPC4 TRPC4AP CDC42 TMEM263 ATF4 METTL26 GNGT2 PHTF1 SPTBN1 CNPY2 ATXN3 STMN3 TRIM38 VAMP8 TRADD STK36 RPUSD4 BUD23 NT5C2 TC2N ICAM4 WDR82 PIGQ SLC68A1 ERGIC3 MCM6 SMARCD2 HERPUD1 ZNFX1 SULT1A1 ZNF668 ACSS2 FAM117B PTGER4 SYNGR1 DET1 UBC LCMT2 RMI1 ERAP2 CCDC126 H4C15 MAPK14 ISCA1 ZNF213 ERCC8 HOXB2 FBLN5 CENPW TESC KYAT3 RFC1 STOX1 PDZK1IP1 SLBP ZNF142 MOV10 MT1X UROD RPS17 STAT6 CTSH ARHGEF3 PRMT7 WDR19 ATP5MC1 FZD2 AKT1 CCDC50 NFATC1 STIMATE

Column: 41467_2018_3371_MOESM11_ESM.xlsx-Sheet1-Supplementary_Table_9_Pleiotropic_effects_of_DNAm_sites_and_transcripts_on_multiple_traits
Caption: several DNAm sites and/or transcripts that show pleiotropic effects on multiple traits (Supplementary Data **9**)  Supplementary Data 9
Genes (47): GRINA ORMDL3 SLC22A5 GATAD2A SULT1A1 INPP5E MPHOSPH9 GNL3 NT5C2 MYBPC3 NMB GSDMB NR1H3 PARP10 SEC16A AFF3 PGAP3 APEH TUFM UQCC2 ABCB9 SPI1 DOCK7 ARL6IP4 ATP13A1 ZNF668 GLYCTK NPIPB15 WDR82 MAU2 USP4 CARD9 SLC22A4 LIME1 TMEM258 TAGLN PPM1M ADCY3 PSRC1 BCKDK PLEC FADS2 LPAR2 MMP9 C1QTNF4 FADS1 SGF29

Column: 41467_2018_3371_MOESM8_ESM.xlsx-Sheet1-Unnamed_2
Caption: level with none of the associations rejected by the HEIDI test (see Supplementary Data **6**)  Supplementary Data 6
Genes (215): APEH PPM1M POLG STAT2 CD79B KCTD10 MPHOSPH9 SREBF1 NUTF2 SLBP NMB NUCB2 ATP5MC1 SEC16A RPS26 ITIH4 SPNS1 CTSW CCDC126 CNPY2 SDCCAG8 SIDT2 BBS7 NMT1 PLEC REL SPCS1 MLST8 TSPAN31 LIME1 SULT1A1 UBE2Z DYM MAD1L1 NPIPB15 NOL8 CCDC50 SGF29 N4BP2L2 CXCR1 FZD2 AKT1 EEF1AKMT3 PDS5B PRDX3 HEXIM2 ZNF142 NFATC1 KLC1 POLR2A TRIP11 PTCH1 BMPR2 MAP2K5 FADS2 RIPOR1 NRBP1 MAPKAPK3 MMEL1 NR1H3 ASPRV1 MAX RPL10A CD164 PGP FADS1 PABPC4 SNX19 HABP4 PPP1R16A SETD9 CCDC66 HAGHL BCKDHA PCSK7 PGAP3 KRTCAP3 ANAPC13 TUFM TSFM MICAL1 GSDMB CCDC92 ABCB9 RPS6KA2 INKA1 ZDHHC1 SUOX DPEP2 SLC38A1 GATAD2A UQCC1 GLYCTK CCNL1 ORMDL3 GRINA ARL3 CMPK1 SCAND1 EIF6 RHOT1 MRPL23 C2CD2L UBC ANTKMT MS4A4A RNASET2 AXIN2 AFF3 GNA12 JMJD4 NRBF2 MAU2 MS4A6A BRICD5 GPBAR1 TTLL4 TOP6BL SNX17 NT5DC2 WDR82 STK36 ATRAID EPHB1 CNPPD1 DPEP3 HINFP SMARCD2 NBPF1 GNL3 SPI1 VAMP8 UBE2L3 SLC22A4 EXOSC9 AFAP1 SMPD2 PARP10 TMEM258 ZNF213 CPEB4 CARD9 C1QTNF4 CCR6 SYNGR1 STOML1 TP53I3 RERE CPNE1 MGAT3 LILRA3 RBM39 FIBP MACF1 UQCC2 TMEM91 INPP5E CSE1L CEP63 FBXL20 DUS2 MAN2C1 NUCLEOLIN ARL6IP4 BCKDK BAG5 STK24 ABHD15 FAM8A1 MRPL33 ENTR1 AKR1C2 AKTIP TNFRSF14 GSTM4 ANKRD9 BANF1 ILRUN MMP9 NT5C2 HP SLC22A5 ADCY3 PSRC1 RHCE MS4A2 USP4 LPAR2 KCTD9 LIPA CDC16 ATXN3 BIN1 MUTYH RHD CYP27A1 PLCD1 DEF6 OCIAD1 LILRA5 SUPT3H CIAO3 ZNF668 TMEM263 STIMATE ATP13A1 LRRC14 METRN DOCK7 GGT7 PRMT7 MAP1LC3A TAGLN ERGIC3 FAAP20

Column: 41467_2018_3371_MOESM9_ESM.xlsx-Sheet1-Unnamed_2
Caption: 6. Of the 66 identified genes, 22 genes are associated with diseases (Supplementary Data **7**)  Supplementary Data 7
Genes (65): UBE2L3 RNASET2 GATAD2A SDCCAG8 NRBF2 FAM8A1 ZNF213 AKT1 NPIPB15 UBE2Z SLC22A4 AFAP1 MPHOSPH9 LRRC14 ATP5MC1 NMB CCNL1 INPP5E C1QTNF4 RPS6KA2 ZNF142 REL MS4A4A TTLL4 C2CD2L MS4A2 METRN UQCC1 MGAT3 ABCB9 SUPT3H SULT1A1 LIME1 SUOX LIPA GPBAR1 NFATC1 FADS1 PTCH1 GRINA HAGHL HINFP PDS5B CPEB4 PLEC MAX CCDC50 PARP10 SYNGR1 MS4A6A SNX19 PPP1R16A APEH CIAO3 TUFM CDC16 FADS2 NR1H3 KLC1 OCIAD1 UQCC2 PGAP3 DOCK7 ARL6IP4 JMJD4

Column: 41467_2018_3371_MOESM12_ESM.xlsx-Sheet1-Unnamed_1
Caption: EY in at least one of the three brain eQTL data sets (Supplementary Data **10**)  Supplementary Data 10
Genes (24): PCCB SUOX PPP2R3C DUS2 RMC1 MPHOSPH9 MSRA GNL3 SNX19 RPS26 CSE1L MAPK3 ERCC8 GLYCTK NRBF2 NT5C2 STK24 TRMT61A KLC1 TUFM ZSCAN16 GATAD2A PPM1M MAD1L1

Column: 41467_2018_3371_MOESM12_ESM.xlsx-Sheet1-Unnamed_10
Caption: EY in at least one of the three brain eQTL data sets (Supplementary Data **10**)  Supplementary Data 10
Genes (13): TRMT61A MAD1L1 KLC1 CSE1L ZSCAN16 MPHOSPH9 RPS26 GATAD2A DUS2 PCCB NT5C2 MAPK3 RMC1

Column: 41467_2018_3371_MOESM3_ESM.xlsx-Sheet1-Unnamed_3
Caption: as T2M analysis. The associations identified by M2T and T2M showed a substantial overlap (4**1**)  Supplementary Data 1
Genes (150): ZFP14 PLEC GCN1 RHNO1 NPIPB15 NPEPL1 TAF1C TBCD FZD2 MPZL2 ST6GALNAC6 MC1R HEBP2 JAKMIP2 CCL4L2 TSGA10 TARP HAPSTR1 CLNS1A TNFSF13 ZNF322 ARID1A TMEM80 CAST ABHD12 GATC TEK GRINA MOB3C BANF1 CLTB TRAPPC2L SPG7 SCGB1C1 DCXR COPS3 NUCKS1 SLC22A4 TMEM204 FKBP11 RNASET2 NRG1 CDK10 RASGRP4 ADAM15 BBS2 GCOM1 CHCHD2 MAN1B1 GNA12 ACOT4 NCAPG2 NEIL2 HAX1 EIF6 BTN3A2 NSUN4 SP1 RCSD1 P2RY14 TNPO3 ITGAX DDX55 JMJD8 CCS CCM2 UROD FAAP20 SKAP1 PIEZO1 ZNF589 BRK1 CCDC77 CNTNAP2 NDUFA3 CCDC32 TCP1 ZNF318 CLCN7 RABEPK IDUA BAG5 ASCL2 NAPRT BEGAIN CDC42SE1 DHFR DEMA1 MT1E CTBS SH3BP1 ZC2HC1A GRB14 BORA NIP7 NR2F6 THBS3 ARHGAP24 PLEKHB2 CTBP1 EXOC3 DIP2A MSRA AFAP1 INPP5E PDCD2 NUP88 AKIP1 SLC25A34 TUFM CCT3 TACSTD2 ABCA7 DPYSL4 VAMP4 LYSMD4 RRAS2 POMZP3 WDR55 ESYT2 TM4SF19 CLK4 FECH PADI2 ZNF467 SULT1A1 TTC39C TSC22D2 PVALB METTL26 AXIN1 TSPO FUCA1 ZGPAT RPS6KA4 HAGH ARHGEF19 KLHL5 PGAP3 ALDH3A2 SPATA20 USP48 CAVIN3 KRIT1 MAP3K5 RPL13 MRPL20 KCNN4 CDC42SE2 SCGB3A2

Column: 41467_2018_3371_MOESM7_ESM.xlsx-Sheet1-Unnamed_2
Caption: of SNP associations for the phenotypes were from the latest GWAS meta-analyses for complex traits33,34,3**5**  Supplementary Data 5
Genes (657): MAP2K5 TSSK6 LRRK1 INO80E DAAM1 GAB1 IL23A ADAM15 VTA1 RBM6 SPSB1 CD2 UROD CNBD2 SNRPE APOC2 COLGALT2 NMBR IRF1 HOXC4 JMJD4 PLEKHH3 RPP25L CSE1L MAP2K3 TNFSF13 IGF2BP2 ZNF573 BCKDHA YJEFN3 IGFBP4 OCIAD1 ANKS1A FAM180B ERF POMC CDC16 GATAD2A ZBTB4 AMZ1 ZNF513 ATRAID CCDC50 CD2AP CCS CNPY2 RYBP MMP9 PGAP3 MAD1L1 NOD2 EIF6 USP1 WARS2 EGR3 LAMC2 CTSW UBASH3B FAM133B AKAP13 APOC1 RPL10A DEF6 CXCR1 AFF3 ISL2 PGAP6 AXIN2 DCAF16 MSL2 SERPINH1 RASGEF1B PREX1 UBN1 TSC22D4 TMEM88 SLC22A5 H6PD BCL3 RNF186 TTLL4 SOX7 WDR90 MAN2C1 PPIF ZDHHC1 H1-2 HES5 CLASRP STK24 GBX2 SNU13 MRPS21 CCDC47 GCNT4 PTPRJ SENP8 APOC4 NMUR1 RHOT1 CROCC IRF5 TUBG2 WDR6 NAGA FBLN2 ST3GAL4 DCLRE1B CAPN1 ELAPOR1 SPEM2 NT5C2 ABCB9 SETD9 NAT2 MAP1LC3A NFATC1 JAZF1 LAP3 TCP11 ANKRD9 RABGGTA NDFIP1 IGF2BP1 MACO1 GSDMB STAT3 IGF1R TSNARE1 IGF2BP3 GPR31 APOE PIGQ NPM3 DYNC2LI1 TAB1 CCDC91 SLC16A3 SPC24 STK36 RASGRP1 SIK3 PSMA6 REL ADAMTS3 GAL CPZ DHX38 MPHOSPH6 RBM5 BUD23 CSNK1G3 DYM RFLNA ATP13A2 CCNL1 SLC1A3 HAUS3 UQCC2 WDR82 TRPS1 PRSS48 TNFRSF13C FGD3 KDM1A GNA12 FUBP1 NPPC BAG5 OTUD3 FPR3 LRRN2 SLC12A5 FASN ICOSLG MAP2K7 CAMKV SLC68A1 DNA2 GRK5 CDK12 RNF169 VAMP5 ARL3 LMF1 SPRED2 HMGA2 ASGR1 CACNA1C CTSK NFATC4 RASIP1 ADAMTS17 BAK1 CARD9 CRYBA2 FGFR3 DCXR RAB24 ASPNAT ESR1 POLR2A SYNGR1 NKX2-3 TBL2 SBK1 PGP LAMA5 SREBF1 TMEM176B SYNGAP1 CDKN1A PTHLH EIF2B2 ADAMTS7 GYPA ATP13A1 AKR1C2 ZNF844 SPDEF ZNF354C PPP2R3C PPP3R1 RPS20 TBKBP1 BSX VPS28 CMTM3 NECTIN2 FRK ATP5MC1 TP53I3 HEXIM2 LIPA CTC1 RPUSD1 THUMPD1 LHX3 ZNF76 ADGRG6 DOCK7 STOML1 TMEM184B MTIF3 PVR PPP6R3 IL17REL HMGA1 INKA1 CMIP HP UTS2 C22orf31 CXCR2 CDK10 TMEM263 HEXIM1 PHLDB1 NBPF1 HTR1D JAK2 HLX MEGF9 AMIGO1 NRGN SUPT3H GSTM2 CASKIN1 EPHA1 TRIP11 MAP3K11 RARA SKOR1 CD40 METTL8 MRPL33 POC5 GALNT10 CLPSL1 HSD17B2 DIS3L2 GCC2 SGF29 ATG9B PIAS4 SUMF2 CNIH4 MS4A2 UBE2L3 N4BP2L2 MXD4 DNAH10 CPNE1 CCL2 EIF4E2 BMP6 SLC25A37 LPAR2 ANTKMT CCDC92 TEAD1 ZNF365 LDLR LIN28B RBM23 IGF2 DCAKD APLNR NRBF2 GSTM4 MACF1 AKTIP PSMG2 ACTL10 CKB GID4 ACBD4 MFAP2 PTCH1 USP4 NEGR1 BLTP3A DDX27 RUNX2 SEMA3F PARL CSGALNACT1 APOB SCMH1 SUOX CCDC66 QSOX2 FEZF1 NGEF NYNRIN MAX STIMATE BIN1 SDCCAG8 USP36 TIMD4 PRDX3 NR1H3 HABP4 CNFN NMT1 VAMP8 P2RX4 CHAC1 EMSY APOA5 OBP2B NOL8 VGLL4 THADA ITIH4 PRKCZ SMPD2 PRSS56 EFR3B FADS2 STAT2 ACAN PCIF1 TRPC4AP CNPPD1 C2CD2L PLCH2 GPAM FZD2 SYPL2 ADPGK NOG CDKN2C PLEC PNKD MLXIPL CHLSN CD164 AP3D1 BAZ1B GGCX PML PXDN CELSR2 DNM3 SRP54 SIDT2 GFI1 JCAD ARID5B ADCY4 CCDC126 ZFP36L1 CYLD ENTR1 MAMSTR GPBAR1 ZNF213 SNX17 SMIM15 MAPKAPK3 TMEM18 SLC22A4 CXCR5 CISH MEAF6 MGAT3 SLC38A2 BUD13 GIT1 ICA1L GGT7 SMPD3 NFIC BDNF SPI1 FAAP20 LPL FBXL16 SMAD3 PTGER4 ERVW-1 SALL3 ZNF229 SNX19 ILRUN SIPA1 ABO LTBP3 GPRC5B BCL2L15 GMPPB FBN1 SAE1 SLC18A1 CSF2 HMGCR NCOA1 SLC5A6 GATD3 FKBP6 CETP SMIM3 NMB RIPOR1 PARD6A C1orf141 STMN3 ABHD15 UBA7 HSD17B1 CNNM2 HAPLN4 SFMBT1 METTL26 NUTF2 CTSH FAM53B MT2A PITX3 PPP1R1B RRAS2 ZBTB38 JMJD1C EFEMP1 BARHL2 ETV6 CD79B KCNIP2 LDLRAP1 MMEL1 CBX7 COPS7B ISCA2 IRGM OVOL1 SMIM24 TAGLN SHISA4 CLPTM1 TSPAN31 PIEZO1 SLC44A2 BCL7B IREB2 FAM8A1 PKD1 MAPK9 KCNJ12 CNTNAP1 FAM89B MLXIP AKT1 SLC30A3 NR2E3 PPP1R16B PPM1M MADD C1orf105 NCOR2 MAU2 PCCB CBFA2T2 CUTA SV2A PDLIM4 PARP10 TBX15 DOT1L HHEX ZNF589 GPR35 VILL TFAP2B PCBP4 EPDR1 AFAP1 PDIA4 LILRA3 TRAF1 ATG16L1 SCYL1 ZNF664 TULP1 CTBP2 CATSPER4 MUTYH DUS2 HK3 H2BC3 LONRF2 CYP27A1 FURIN RXRA PHACTR1 FGFR4 NUCLEOLIN DGKI SDR16C5 KCNH2 APEH SENP2 RAB26 KLF11 GRINA FAR2 EXOSC9 UQCC1 REST CEP120 MRPL23 MAB21L4 TRIM63 MED8 WDR97 ADCY3 PGS1 DSE MVB12A CREBBP CAPZB ENO1 PPP1R16A UBC PCSK9 LYPLAL1 ANAPC13 GALNT2 TBX2 NDUFAF1 KDM4A INAVA AGBL2 HHIP ABCG5 CREM PENK POLG LOXL1 DPEP3 CCNF KCTD9 GPIHBP1 NLRC5 SMOC2 LAMC1 CCR10 PCSK7 HEY2 TNPO3 TBC1D21 DLD ZNF689 ANO1 FZD7 BMPR2 DHRS1 HOXC9 NCOA6 SMARCD2 MAFF ANGPTL4 EBPL ALPP LIPG SULT1A1 ZFAT ZNF142 LCORL NTN5 CCDC33 NCR3LG1 PLPP1 HYAL3 TBX4 ZNF585A MVK RAMP2 CPEB4 CNOT12 CCR6 NFKBIA MICAL1 ITPKA ETV5 WNT2B LEMD2 ADAMTSL3 GTF3A RGS12 ACP2 SORT1 TLE3 SMAD7 BST2 SMARCA4 PEMT INPP5E RPS6KA2 SLC38A3 PABPN1 TNFSF8 MSMP MLST8 FBXL20 FAM110D TMEM258 PIM3 RASA3 E2F1 PSRC1 ITPR3 SNX11 CENPW METRN WFDC3

Column: 41467_2018_3371_MOESM5_ESM.xlsx-Sheet1-Unnamed_2
Caption: of SNP associations for the phenotypes were from the latest GWAS meta-analyses for complex traits**3**  Supplementary Data 3
Genes (359): UBASH3A SEC16A RHOT1 RPS26 CLIC4 MAP1LC3A POC5 RERE CYTL1 BBS7 GGT7 TTLL4 EPHB1 BRICD5 STK24 B3GNT8 AKT1 WASHC3 AFAP1 IRF1 RETREG2 HAGHL MACF1 SUOX ARID1A ZNF76 LNPEP SPNS1 ANKRD55 ARF4 MPHOSPH9 BIN1 HABP4 BAG5 DLD PHF1 FAM76B CCDC50 FAM167A CMPK1 RPN2 CAMLG RNASET2 ARL3 ENTR1 CIAO3 FURIN APEH SLC22A4 TMEM60 POLG SCAND1 HINFP SNX19 SLC16A6 METRN RTN4 SBNO1 GSDMB PHTF1 MAD1L1 CTNNB1 CCNL1 TSPAN31 MIER1 STK36 HNRNPK FAAP20 C2CD2L CCR6 NUCB2 EIF6 GLS DNAJC27 RAC1 BANF1 POLA2 REL FAM8A1 SGF29 SUPT3H ERAP2 KRTCAP3 CEP63 NPIPB15 RMC1 MAPKAPK3 IL18R1 INPP5E RMI1 STAB1 LACTB OGFOD1 MRPL21 CSE1L TMEM263 ADCY3 DOCK7 ZDHHC5 C1QTNF4 FADS2 SDCCAG8 CCR3 SYTL2 ANAPC13 OCIAD1 MAX PPP1R16A KIF1B CSGALNACT1 SLC38A1 ANKRD9 AXIN2 PCCB ABCB9 CWF19L1 NUTF2 SWAP70 PHOSPHO1 MAP2K5 CUTA BRD7 IL6ST PRMT7 CNPPD1 EIF4E2 CELSR3 HEXIM2 MCMBP ANTKMT TRIM8 LCAT N4BP2L2 LIME1 ITIH4 MS4A4A SNX17 DDX42 ZNF318 ZDHHC18 ZNF668 PARP10 FADS1 DPEP3 SLC26A6 PTGER4 TP53I3 SMPD2 PGAP3 PRDX3 LILRA5 KYAT3 TACC3 CTDSPL FBXL20 ILRUN SYNGR1 MGAT3 ZDHHC1 FIBP RRP15 JMJD4 CARD9 ARL6IP4 WDR19 ATRAID AKR1C2 TSFM CENPW HP MCM6 AKTIP NRBF2 ISCA2 MAPK3 MEGF9 TOP6BL RAF1 MED19 ATP5MC1 ZNF213 BMPR2 ZNFX1 RIPOR1 ORMDL3 LIPA LRRC14 FZD2 CXCR1 CCND3 BCKDHA TRMT61A ABHD15 PPM1M AAR2 TRIP11 TMEM258 COLGALT2 MICAL1 ADCY7 SREBF1 NT5C2 PAFAH1B3 NMT1 SMARCD2 DCAF7 DPEP2 PABPC4 NFATC3 LILRA3 RPL10A CTSW SETD9 GSTM4 OASL ARRDC5 MMAB TMED4 PLCL1 GNL3 SAG LIMD2 PLEC PCSK7 MSRA RETSAT GRINA IQCN ERGIC3 FCRL3 YEATS2 ATXN3 WDR82 CEBPB KCTD9 GPR19 PLEKHA1 NRBP1 SH3YL1 NCOR2 SOCS5 MLST8 TMEM69 AFF3 CISD1 EIF2B2 IMMP2L GDI2 VAMP8 CCDC88B TIMM29 MAP7D1 CYP27A1 SLBP TESC GATAD2A UBE2Z INKA1 PGP ACSS2 MAN2C1 UBC CKB RHCE MAU2 DYM UQCC1 SPCS1 EXOSC9 HCAR3 PTK2B SP4 CEP192 SPI1 UQCC2 LPL SLC22A5 CCDC92 BLK TMEM91 UBE2L3 NEIL2 ASPRV1 GLYCTK NR1H3 TYK2 KCTD10 MS4A6A MRPL23 STAT2 RPS6KA2 DEF6 ZNF142 RALGDS RAB3GAP1 PTCH1 GPBAR1 RIOK3 CEP250 PSMB3 MRPL33 NBPF1 CDC42SE2 LSP1 CD164 NOP58 DUS2 KBTBD2 CCDC126 PDS5B MUTYH CNPY2 USP4 NPC2 STOML1 TAGLN GNA12 MOV10 PTPN22 NFATC1 MMEL1 EEF1AKMT3 LPAR2 CCDC66 UTP6 PSRC1 CPEB4 TOMM34 STIMATE RBM39 MS4A2 NUCLEOLIN TSEN15 ATP13A1 CD79B PARK7 RYBP ATG16L1 TNFRSF14 DDX56 NMB SOCS2 PPP2R3C TUFM ARFGEF2 CDC16 MMP9 NT5DC2 POLR2A SIDT2 L3MBTL3 KLC1 E2F4 RHD PLCD1 NOL8 CPNE1 BCKDK SULT1A1
